Paper: PMC12586503 (part 1 of 4)
Source: Rummagene, which extracts columns of genes from supplementary tables. Genes are given as human symbols even where the study used another organism, and not in the table's order.

Column: 41598_2025_22350_MOESM2_ESM.xlsx-suppl6_CMS2vs134-Unnamed_18
Genes (1161): A1BG, AACS, ABAT, ABCA3, ABCA7, ABCB9, ABCC2, ABLIM2, ABTB3, ACER3, ACKR3, ACOX1, ACSF3, ACSL1, ACSL6, ACTB, ACTR3, ACTR3B, ACTRT2, ADAM11, ADAMTS1, ADAMTS18, ADAMTS2, ADAMTSL4, ADARB2, ADCY10, ADCY7, ADD1, ADGRB1, ADGRD1, ADGRG1, ADGRG7, ADGRL3, ADPRHL1, ADRA2C, ADRB3, AFDN, AFF3, AGAP1, AGAP3, AGBL1, AGPAT3, AGPAT4, AHNAK, AJAP1, AK1, AKAP10, AKAP11, AKAP8, AKR1B15, ALDH1L1, ALK, ALLC, ALOXE3, ALX4, AMDHD2, AMER3, AMOTL2, AMPD3, AMZ1, ANAPC7, ANKRD11, ANKRD34B, ANKS1B, ANO1, ANO7, ANP32A, AOPEP, AP1S2, AP2A2, APCDD1, APCDD1L, APOA4, APOBEC1, AQP12B, AQP2, AREG, ARFGAP1, ARHGAP1, ARHGAP18, ARHGAP32, ARHGAP39, ARHGAP40, ARHGAP6, ARHGDIA, ARHGEF10L, ARHGEF37, ARHGEF7, ARID3A, ARL4A, ARMC2, ARPC1B, ARPC2, ARPP21, ARRB1, ARSF, ARSG, ARSH, ASAP1, ASB13, ASB4, ASCL2, ASPNAT, ATP10A, ATP10B, ATP11C, ATP8B3, ATP9A, ATXN1, ATXN10, BACE1, BACE2, BAG3, BAIAP2, BARHL2, BCAS1, BCAS3, BCL11B, BCLAF3, BCOR, BEND4, BEST4, BHLHE22, BHLHE23, BICD2, BLCAP, BMP7, BOLA1, BRSK1, BTAF1, C10orf143, C10orf90, C12orf56, C17orf107, C1QL4, C1QTNF12, C1orf159, C1orf52, C2orf72, C2orf81, C5orf47, C8orf88, C9, CA5B, CA8, CACNA1D, CALN1, CAMK1D, CAMK2B, CANT1, CAPN12, CAPZA2, CASKIN1, CASZ1, CATSPERE, CATSPERT, CBFA2T2, CBFA2T3, CCDC150, CCDC154, CCDC172, CCDC177, CCDC183, CCDC89, CCR7, CCSER2, CD163L1, CD180, CD200R1, CD36, CD55, CD63, CD7, CD81, CDC34, CDC5L, CDCA4, CDCA7L, CDH12, CDH2, CDH26, CDH4, CDK19, CDK6, CDKN1A, CDR2L, CEL, CELF1, CELSR1, CENPM, CFAP46, CFAP70, CFAP74, CFAP97D1, CFTR, CHKA, CHLSN, CHRNA1, CHRNA2, CHRNA4, CHRNB3, CHST12, CHST2, CHST6, CHURC1-FNTB, CIC, CIMAP1A, CIMAP1D, CIMIP1, CIRBP, CIT, CLDN1, CLDN14, CLDN15, CLDN18, CLDN3, CLIP1, CLN5, CLSTN2, CMIP, CNPY1, COA6, COL20A1, COL4A1, COL5A1, COL6A1, COL7A1, COLEC12, COMMD3-BMI1, COX19, CPLX1, CPNE7, CPPED1, CPT2, CPZ, CR2, CRB1, CRB2, CRIM1, CRMP1, CROCC2, CRTC1, CSGALNACT1, CSMD1, CTBP2, CTNNA1, CTNNA3, CTNNBIP1, CTNND2, CTNS, CTSE, CUX1, CXCL13, CXXC5, CYB5R3, CYP20A1, CYP26A1, CYP2E1, DAAM2, DAB1, DAB2IP, DACH1, DAPK1, DAZAP1, DCHS1, DCLK1, DENND2B, DGKG, DGKH, DGKI, DGKZ, DGLUCY, DHRS3, DICER1, DIDO1, DIP2C, DIS3L2, DIXDC1, DKK3, DLG2, DLGAP4, DMKN, DMPK, DMRTA2, DNAH17, DNAH2, DNAH8, DNAJC17, DNASE1L2, DNPEP, DOCK6, DOK4, DOK7, DPF1, DPYSL4, DRC1, DRC8, DRD2, DRP2, E2F1, EAPP, EBF3, EEF1A2, EFHC2, EFNA5, EFNB2, EFR3A, EGFR, EHD2, EIF2AK1, EIF2B5, EIF3H, EIF4E2, EIF4G1, ELFN1, ELL, ELMOD1, ELOVL6, EMCN, EMILIN1, EMILIN3, EML4, EML6, EMP2, EMX2, EN1, EN2, ENDOV, ENG, ENOX1, ENPP6, EPB41L2, EPHA4, EPHA6, EPHA7, EPHA8, EPS15L1, EREG, ERN1, ESAM, ESPN, ESPNL, ESRRG, ETFB, ETS2, EXOC3L1, EXOC6B, EXOSC2, EXOSC3, EXT1, EYA2, EYA3, FAM107B, FAM133B, FAM171A2, FAM171B, FAM221A, FAM53B, FAM91A1, FARP1, FARP2, FAT1, FBLN7, FBRSL1, FBXO32, FCN2, FDX1, FEZ1, FEZ2, FGD3, FGD4, FGF13, FGFR1, FGFR2, FGFR3, FGFRL1, FILIP1L, FJX1, FN1, FNDC1, FOXD4L5, FOXJ2, FOXN3, FOXO1, FOXO3, FOXP1, FOXP4, FREM2, FRMD1, FRMD4A, FSCN1, FUNDC2, FUT7, GABRD, GABRG3, GAK, GALNT17, GAS2L1, GATA3, GCC2, GCNT7, GEMIN6, GGA1, GGACT, GGT1, GHRHR, GJA5, GJB5, GJB6, GJD4, GLP1R, GLT1D1, GLYATL1, GNA12, GNA15, GNG7, GPAM, GPBP1L1, GPC6, GPR162, GPR35, GPR42, GPSM1, GRAMD1B, GRAMD2A, GRAP2, GRB10, GREB1, GREB1L, GREM2, GRHL3, GRIN1, GRIN3B, GRM2, GSE1, GSPT2, GSX2, GTF2IRD1, GTF3C5, GULP1, H2BC5, HAPSTR2, HDAC4, HDGF, HDLBP, HECW1, HEY2, HGFAC, HHIP, HIF1AN, HIP1, HIVEP3, HK1, HMCN2, HMGXB3, HNF4A, HOMER3, HOXA2, HOXA3, HOXB1, HOXB3, HOXB5, HOXB7, HOXC4, HOXD3, HPF1, HS3ST3B1, HS3ST4, HSDL1, HSP90AA1, HSPD1, HTR2A, HTR6, HUNK, HYAL1, IDUA, IFITM1, IFITM3, IFT52, IFT54, IFT81, IGF2BP3, IGSF1, IKBKB, IL16, IL17D, IL1R1, IL4R, INMT, INPP4A, IQCE, IQSEC1, IRF2BP1, IRS1, IRX3, IRX4, ISL1, ITFG2, ITGB2, ITIH4, ITM2C, ITPKB, JAG2, JAK2, JAKMIP1, JAKMIP3, JPH3, KANK1, KAT2A, KCNAB2, KCNC2, KCNH2, KCNH5, KCNN1, KCNN4, KCNT1, KCTD15, KCTD16, KDM2B, KHDRBS3, KIAA0825, KIAA1210, KIAA1217, KIAA1671, KIF13A, KIF21B, KLF11, KLF6, KLK11, KLK12, KNDC1, KRABD5, KRTAP12-3, KSR1, KYNU, L3MBTL4, LAMA5, LAMP3, LARP4, LARP4B, LBH, LBR, LCN10, LDB2, LDHD, LDLRAD3, LEFTY2, LENEP, LFNG, LGALS2, LHFPL6, LHPP, LHX2, LIMCH1, LIMK1, LITAF, LMF1, LMNA, LMO7, LMX1B, LOC101929614, LPP, LRAT, LRFN2, LRP1, LRP5, LRRC14B, LRRC15, LRRC27, LRRC74B, LRRFIP1, LY6H, LYN, LYRM4, MAB21L4, MACROD1, MACROH2A1, MACROH2A2, MAD1L1, MAEA, MAGEA4, MAGEB1, MAGI2, MAMDC4, MAP1LC3A, MAP2, MAP3K10, MAP3K13, MAP3K15, MAP3K20, MAP3K8, MAPRE3, MARK4, MAT2B, MATCAP1, MBOAT2, MC2R, MC5R, MCF2L, MED15, MED24, MED9, MEGF6, MEIS2, MELTF, MESD, MET, MFSD2B, MICAL2, MICALL1, MICALL2, MKI67, MLLT1, MLNR, MLPH, MME, MMP14, MMP17, MORF4L1, MPL, MPV17L2, MRPL15, MRPS21, MSH4, MSI1, MSX1, MTCL2, MTPN, MTURN, MTUS1, MTUS2, MYL5, MYLK4, MYRF, MYT1L, N4BP3, NACC2, NALF1, NAMPT, NAP1L5, NAV2, NCAPG2, NCCRP1, NCOR2, NDRG1, NDST4, NDUFS7, NEIL3, NEURL1, NFASC, NFATC1, NFIA, NFIL3, NFIX, NFRKB, NHS, NHSL1, NID2, NKX6-1, NKX6-2, NLRP2B, NME2, NMNAT2, NMRK2, NNMT, NOL10, NOTO, NOXA1, NPM3, NPTN, NR2E3, NR2F6, NR3C1, NRAS, NRGN, NRN1, NSMAF, NTM, NTNG1, NTNG2, NTSR1, NUDCD3, NUP214, NUP42, NXN, NXPH1, OBSCN, OBSL1, OCSTAMP, ODAD1, OLFM2, OMA1, OPCML, OR5BS1, ORM2, OSBPL5, OTX2, OXGR1, P3H3, PACRG, PACS2, PAGE4, PAK3, PALD1, PALLD, PALM2AKAP2, PARVA, PAX2, PBX1, PCBP3, PCCA, PCDH17, PCDH9, PCGF3, PCMTD2, PCOLCE, PCP2, PCSK1, PCSK4, PCSK6, PDE4B, PDGFD, PDGFRA, PDLIM2, PDLIM7, PDXK, PEAR1, PERP, PEX11G, PEX14, PEX5L, PFN2, PGCKA1, PGPEP1L, PHACTR1, PHACTR3, PHF19, PIEZO1, PIK3CD, PIK3R1, PINK1, PITPNM2, PITX2, PKD1, PKD1L1, PKDCC, PKIA, PLA2G12B, PLA2G2A, PLA2G2C, PLA2G4E, PLAT, PLB1, PLCH2, PLD1, PLEKHA2, PLEKHA3, PLEKHA6, PLEKHA7, PLEKHG4B, PLS3, PLTP, PLXND1, PMAIP1, PMEPA1, PMS2, PNCK, PNLDC1, PNMA6F, PNPLA3, PNPLA8, POFUT1, POLG, POLR2D, POM121L12, POMGNT2, PON3, POR, POU2AF1, PPARGC1A, PPFIBP2, PPM1H, PPP1CC, PPP2R2C, PRDM11, PRDM16, PRKCA, PRKD2, PRKDC, PRKG2, PRKN, PRLR, PRMT8, PROSER2, PRPF6, PRR18, PRR5-ARHGAP8, PRX, PRXL2A, PSMB1, PSMG3, PTCH1, PTGES2, PTGIR, PTPRN2, PTPRS, PTTG1IP, PURG, PWWP2B, PXDN, PYCARD, R3HDM4, RAB11FIP1, RAB11FIP2, RAB11FIP5, RAB12, RAB25, RAB29, RAB32, RAB40B, RAB6D, RADIL, RAI1, RALGDS, RAP1A, RAP1GAP, RAP1GAP2, RAPGEF1, RAPGEF3, RARB, RASSF2, RASSF5, RAX, RBFOX3, RBM17, RBM20, RBM38, RBMS1, RBPJ, RDH12, RECK, REG4, RER1, REXO1, RGMA, RGS12, RGS8, RHOBTB3, RIN3, RIPOR3, RMDN2, RNASEH1, RNF144A, RNF217, RNF220, RNPC3, ROBO3, ROPN1L, ROR1, RORB, RPA1, RPL18A, RPL26L1, RPL7, RPRD1B, RPS21, RPS6KA2, RPTOR, RS1, RSPH9, RTN4R, RTP2, RUBCN, RUBCNL, RWDD4, RXRA, S100P, S1PR1, S1PR3, SACK1C, SALL1, SALL4, SASH3, SBNO2, SCAMP5, SCARB1, SCMH1, SCN5A, SCNN1G, SDK1, SEC61A1, SECTM1, SEMA3B, SEMA3F, SEMA5B, SEMA6B, SEPTIN9, SERPINA3, SETBP1, SFMBT2, SGIP1, SGK2, SGMS2, SH3BP4, SH3GL1, SH3KBP1, SHB, SHH, SHISA3, SHISA7, SHISA9, SIDT2, SIM1, SIM2, SIPA1L2, SLA, SLC11A1, SLC12A5, SLC13A3, SLC13A4, SLC17A9, SLC1A3, SLC22A2, SLC25A14, SLC25A21, SLC25A25, SLC25A27, SLC29A3, SLC2A8, SLC2A9, SLC35B4, SLC35H1, SLC37A3, SLC38A11, SLC43A3, SLC45A2, SLC5A6, SLC6A1, SLC6A16, SLC6A19, SLC6A6, SLC7A5, SLC8A3, SLC9A2, SLC9A3, SLC9D1, SLCO4A1, SLF2, SLIT3, SLITRK1, SMARCD3, SMG7, SMTN, SNAP25, SND1, SNTG2, SORBS1, SORCS2, SOX13, SOX3, SOX8, SP4, SP9, SPAG16, SPAG7, SPATA13, SPDEF, SPIRE2, SPON2, SPPL2B, SPRY2, SPTLC2, SRF, SRGAP3, SRPK2, SSBP2, SSBP3, SSC5D, SSH2, ST3GAL1, STAG2, STARD13, STEAP1B, STIM1, STIM2, STK10, STK17B, STK24, STK32C, STK39, STMN2, STMN3, STX1A, SULT1C4, SUN1, SUSD3, SYBU, SYN3, SYNE3, SYT17, TAB2, TACC2, TAF3, TAFA5, TAL1, TAS2R1, TBC1D14, TBC1D16, TBC1D2B, TBC1D4, TBCD, TBKBP1, TBL1X, TBX1, TBX15, TBX3, TCERG1, TCF4, TCHH, TCL1A, TDRD3, TDRD5, TEAD1, TEKT4, TERT, TEX29, TFEB, TG, TGFBR3L, TGFBRAP1, THADA, THRAP3, TIMM10B, TJP2, TKFC, TLL1, TLN2, TMC2, TMC3, TMEM106B, TMEM132C, TMEM44, TMEM47, TMEM8B, TMEM94, TNFAIP2, TNFAIP8, TNFRSF18, TNRC18, TNS3, TONSL, TOP1MT, TPPP3, TPTE2, TRAF7, TRERF1, TRIM13, TRIM2, TRIM29, TRIM33, TRIM65, TRIO, TRIOBP, TRIP10, TSHZ2, TSLP, TSNARE1, TSPAN14, TSPAN18, TSPAN6, TTC34, TTC6, TTC7A, TTC9B, TTYH2, TTYH3, TUBA3C, TYW1, UBAC2, UBASH3A, UBE2E1, UBE2F, UBE2O, UBR5, UGGT1, UGT1A10, UHRF1, UNC5A, UNC5CL, UNC93B1, UNCX, UNKL, UPF1, UPP1, UQCC1, USP14, USP54, UST, UTS2R, VANGL1, VAV2, VGLL4, VPS41, VSTM2A, VSX1, VWDE, WBP2, WDR27, WDR35, WDR4, WDR72, WDR86, WIPF1, WIPI2, WNT16, WNT6, WNT7B, WRNIP1, WWC1, XRCC2, XXYLT1, YWHAG, ZACN, ZBBX, ZBTB38, ZBTB45, ZBTB46, ZBTB7C, ZC3H12D, ZCCHC24, ZDHHC11, ZDHHC14, ZDHHC17, ZDHHC2, ZFAND2A, ZFHX4, ZFPM1, ZFTA, ZIC2, ZKSCAN5, ZNF174, ZNF212, ZNF217, ZNF275, ZNF34, ZNF395, ZNF415, ZNF469, ZNF503, ZNF512B, ZNF569, ZNF608, ZNF638, ZNF713, ZNF714, ZNF839, ZNF865, ZSCAN10, ZSWIM3, ZWINT, ZYG11A

Column: 41598_2025_22350_MOESM2_ESM.xlsx-suppl6_CMS2vs134-Unnamed_19
Genes (1169): A1BG, AACS, ABAT, ABCA3, ABCA7, ABCB9, ABCC2, ABLIM2, ABTB3, ACER3, ACKR3, ACOX1, ACSF3, ACSL1, ACSL6, ACTB, ACTR3, ACTR3B, ACTRT2, ADAM11, ADAMTS1, ADAMTS18, ADAMTS2, ADAMTSL4, ADARB2, ADCY10, ADCY7, ADD1, ADGRB1, ADGRD1, ADGRG1, ADGRG7, ADGRL3, ADPRHL1, ADRA2C, ADRB3, AFDN, AFF3, AGAP1, AGAP3, AGBL1, AGPAT3, AGPAT4, AHNAK, AJAP1, AK1, AKAP10, AKAP11, AKAP8, AKR1B15, ALDH1L1, ALK, ALLC, ALOXE3, ALX4, AMDHD2, AMER3, AMOTL2, AMPD3, AMZ1, ANAPC7, ANKRD11, ANKRD34B, ANKS1B, ANO1, ANO7, ANP32A, AOPEP, AP1S2, AP2A2, APCDD1, APCDD1L, APOA4, APOBEC1, AQP12B, AQP2, AREG, ARFGAP1, ARHGAP1, ARHGAP18, ARHGAP32, ARHGAP39, ARHGAP40, ARHGAP6, ARHGDIA, ARHGEF10L, ARHGEF37, ARHGEF7, ARID3A, ARL4A, ARMC2, ARPC1B, ARPC2, ARPP21, ARRB1, ARSF, ARSG, ARSH, ASAP1, ASB13, ASB4, ASCL2, ASPNAT, ATP10A, ATP10B, ATP11C, ATP8B3, ATP9A, ATXN1, ATXN10, BACE1, BACE2, BAG3, BAIAP2, BARHL2, BCAS1, BCAS3, BCL11B, BCLAF3, BCOR, BEND4, BEST4, BHLHE22, BHLHE23, BICD2, BLCAP, BMP7, BOLA1, BRSK1, BTAF1, C10orf143, C10orf90, C12orf56, C17orf107, C1QL4, C1QTNF12, C1orf159, C1orf52, C2orf72, C2orf81, C5orf47, C8orf88, C9, CA5B, CA8, CACNA1D, CALN1, CAMK1D, CAMK2B, CANT1, CAPN12, CAPZA2, CASKIN1, CASZ1, CATSPERE, CATSPERT, CBFA2T2, CBFA2T3, CCDC150, CCDC154, CCDC172, CCDC177, CCDC183, CCDC89, CCR7, CCSER2, CD163L1, CD180, CD200R1, CD36, CD55, CD63, CD7, CD81, CDC34, CDC5L, CDCA4, CDCA7L, CDH12, CDH2, CDH26, CDH4, CDK19, CDK6, CDKN1A, CDR2L, CEL, CELF1, CELSR1, CENPM, CFAP46, CFAP70, CFAP74, CFAP97D1, CFTR, CHKA, CHLSN, CHN2, CHRNA1, CHRNA2, CHRNA4, CHRNB3, CHST12, CHST2, CHST6, CHURC1-FNTB, CIC, CIMAP1A, CIMAP1D, CIMIP1, CIRBP, CIT, CLDN1, CLDN14, CLDN15, CLDN18, CLDN3, CLIP1, CLN5, CLSTN2, CMIP, CNPY1, COA6, COL20A1, COL4A1, COL5A1, COL6A1, COL7A1, COLEC12, COMMD3-BMI1, COX19, CPLX1, CPNE7, CPPED1, CPT2, CPZ, CR2, CRB1, CRB2, CRIM1, CRMP1, CROCC2, CRTC1, CSGALNACT1, CSMD1, CTBP2, CTNNA1, CTNNA3, CTNNBIP1, CTNND2, CTNS, CTSE, CUX1, CXCL13, CXXC5, CYB5R3, CYP20A1, CYP26A1, CYP2E1, DAAM2, DAB1, DAB2IP, DACH1, DAPK1, DAZAP1, DCHS1, DCLK1, DENND2B, DGKG, DGKH, DGKI, DGKZ, DGLUCY, DHRS3, DICER1, DIDO1, DIP2C, DIS3L2, DIXDC1, DKK3, DLG2, DLGAP4, DMKN, DMPK, DMRTA2, DNAH17, DNAH2, DNAH8, DNAJC17, DNASE1L2, DNPEP, DOCK6, DOK4, DOK7, DPF1, DPYSL4, DRC1, DRC8, DRD2, DRP2, E2F1, EAPP, EBF3, EEF1A2, EFHC2, EFNA5, EFNB2, EFR3A, EGFR, EHD2, EIF2AK1, EIF2B5, EIF3H, EIF4E2, EIF4G1, ELFN1, ELL, ELMOD1, ELOVL6, EMCN, EMILIN1, EMILIN3, EML4, EML6, EMP2, EMX2, EN1, EN2, ENDOV, ENG, ENOX1, ENPP6, EPB41L2, EPHA4, EPHA6, EPHA7, EPHA8, EPS15L1, EREG, ERN1, ESAM, ESPN, ESPNL, ESRRG, ETFB, ETS2, EXOC3L1, EXOC6B, EXOSC2, EXOSC3, EXT1, EYA2, EYA3, FAM107B, FAM133B, FAM171A2, FAM171B, FAM221A, FAM53B, FAM91A1, FARP1, FARP2, FAT1, FBLN7, FBRSL1, FBXO32, FCN2, FDX1, FEZ1, FEZ2, FGD3, FGD4, FGF13, FGFR1, FGFR2, FGFR3, FGFRL1, FILIP1L, FJX1, FN1, FNDC1, FOXD4L5, FOXJ2, FOXN3, FOXO1, FOXO3, FOXP1, FOXP4, FREM2, FRMD1, FRMD4A, FSCN1, FUNDC2, FUT7, GABRD, GABRG3, GAK, GALNT17, GAS2L1, GATA3, GCC2, GCNT7, GEMIN6, GGA1, GGACT, GGT1, GHRHR, GJA5, GJB5, GJB6, GJD4, GLP1R, GLT1D1, GLYATL1, GNA12, GNA15, GNG7, GPAM, GPBP1L1, GPC6, GPR162, GPR35, GPR42, GPSM1, GRAMD1B, GRAMD2A, GRAP2, GRB10, GREB1, GREB1L, GREM2, GRHL3, GRIN1, GRIN3B, GRM2, GSE1, GSPT2, GSX2, GTF2IRD1, GTF3C5, GULP1, H2BC5, HAPSTR2, HDAC4, HDGF, HDLBP, HECW1, HEY2, HGFAC, HHIP, HIF1AN, HIP1, HIVEP3, HK1, HMCN2, HMGXB3, HNF4A, HOMER3, HOXA10-HOXA9, HOXA2, HOXA3, HOXB1, HOXB3, HOXB5, HOXB7, HOXC4, HOXD3, HPF1, HS3ST3B1, HS3ST4, HSDL1, HSP90AA1, HSPD1, HTR2A, HTR6, HUNK, HYAL1, IDUA, IFITM1, IFITM3, IFT52, IFT54, IFT81, IGF2BP3, IGSF1, IKBKB, IL16, IL17D, IL1R1, IL4R, INMT, INPP4A, IQCE, IQSEC1, IRF2BP1, IRS1, IRX3, IRX4, ISL1, ITFG2, ITGB2, ITIH4, ITM2C, ITPKB, JAG2, JAK2, JAKMIP1, JAKMIP3, JPH3, KANK1, KAT2A, KCNAB2, KCNC2, KCNH2, KCNH5, KCNN1, KCNN4, KCNT1, KCTD15, KCTD16, KDM2B, KHDRBS3, KIAA0825, KIAA1210, KIAA1217, KIAA1671, KIF13A, KIF21B, KLF11, KLF6, KLK11, KLK12, KNDC1, KRABD5, KRTAP12-3, KSR1, KYNU, L3MBTL4, LAMA5, LAMP3, LARP4, LARP4B, LBH, LBR, LCN10, LDB2, LDHD, LDLRAD3, LEFTY2, LENEP, LFNG, LGALS2, LHFPL6, LHPP, LHX2, LIMCH1, LIMK1, LITAF, LMF1, LMNA, LMO7, LMX1B, LOC101929614, LOC112268067, LOC124900275, LOC124901165, LOC124902561, LOC124904333, LPP, LRAT, LRFN2, LRP1, LRP5, LRRC14B, LRRC15, LRRC27, LRRC74B, LRRFIP1, LY6H, LYN, LYRM4, MAB21L4, MACROD1, MACROH2A1, MACROH2A2, MAD1L1, MAEA, MAGEA4, MAGEB1, MAGI2, MAMDC4, MAP1LC3A, MAP2, MAP3K10, MAP3K13, MAP3K15, MAP3K20, MAP3K8, MAPRE3, MARK4, MAT2B, MATCAP1, MBOAT2, MC2R, MC5R, MCF2L, MED15, MED24, MED9, MEGF6, MEIS2, MELTF, MESD, MET, MFSD2B, MICAL2, MICALL1, MICALL2, MKI67, MLLT1, MLNR, MLPH, MME, MMP14, MMP17, MORF4L1, MPL, MPV17L2, MRPL15, MRPS21, MSH4, MSI1, MSX1, MTCL2, MTPN, MTURN, MTUS1, MTUS2, MYL5, MYLK4, MYRF, MYT1L, N4BP3, NACC2, NALF1, NAMPT, NAP1L5, NAV2, NCAPG2, NCCRP1, NCOR2, NDRG1, NDST4, NDUFS7, NEIL3, NEURL1, NFASC, NFATC1, NFIA, NFIL3, NFIX, NFRKB, NHS, NHSL1, NID2, NKX6-1, NKX6-2, NLRP2B, NME2, NMNAT2, NMRK2, NNMT, NOL10, NOTO, NOXA1, NPM3, NPTN, NR2E3, NR2F6, NR3C1, NRAS, NRGN, NRN1, NSMAF, NTM, NTNG1, NTNG2, NTSR1, NUDCD3, NUP214, NUP42, NXN, NXPH1, OBSCN, OBSL1, OCSTAMP, ODAD1, OLFM2, OMA1, OPCML, OR5BS1, ORM2, OSBPL5, OTX2, OXGR1, P3H3, PACRG, PACS2, PAGE4, PAK3, PALD1, PALLD, PALM2AKAP2, PARVA, PAX2, PBX1, PCBP3, PCCA, PCDH17, PCDH9, PCGF3, PCMTD2, PCOLCE, PCP2, PCSK1, PCSK4, PCSK6, PDE4B, PDGFD, PDGFRA, PDLIM2, PDLIM7, PDXK, PEAR1, PERP, PEX11G, PEX14, PEX5L, PFN2, PGCKA1, PGPEP1L, PHACTR1, PHACTR3, PHF19, PIEZO1, PIK3CD, PIK3R1, PINK1, PITPNM2, PITX2, PKD1, PKD1L1, PKDCC, PKIA, PLA2G12B, PLA2G2A, PLA2G2C, PLA2G4E, PLAT, PLB1, PLCH2, PLD1, PLEKHA2, PLEKHA3, PLEKHA6, PLEKHA7, PLEKHG4B, PLS3, PLTP, PLXND1, PMAIP1, PMEPA1, PMS2, PNCK, PNLDC1, PNMA6F, PNPLA3, PNPLA8, POFUT1, POLG, POLR2D, POM121L12, POMGNT2, PON3, POR, POU2AF1, PPARGC1A, PPFIBP2, PPM1H, PPP1CC, PPP2R2C, PRDM11, PRDM16, PRKCA, PRKD2, PRKDC, PRKG2, PRKN, PRLR, PRMT8, PROSER2, PRPF6, PRR18, PRR5-ARHGAP8, PRX, PRXL2A, PSMB1, PSMG3, PTCH1, PTGES2, PTGIR, PTPRN2, PTPRS, PTTG1IP, PURG, PWWP2B, PXDN, PYCARD, R3HDM4, RAB11FIP1, RAB11FIP2, RAB11FIP5, RAB12, RAB25, RAB29, RAB32, RAB40B, RAB6D, RADIL, RAI1, RALGDS, RAP1A, RAP1GAP, RAP1GAP2, RAPGEF1, RAPGEF3, RARB, RASSF2, RASSF5, RAX, RBFOX3, RBM17, RBM20, RBM38, RBMS1, RBPJ, RDH12, RECK, REG4, RER1, REXO1, RGMA, RGS12, RGS8, RHOBTB3, RIN3, RIPOR3, RMDN2, RNASEH1, RNF144A, RNF217, RNF220, RNPC3, ROBO3, ROPN1L, ROR1, RORB, RPA1, RPL18A, RPL26L1, RPL7, RPRD1B, RPS21, RPS6KA2, RPTOR, RS1, RSPH9, RTN4R, RTP2, RUBCN, RUBCNL, RWDD4, RXRA, S100P, S1PR1, S1PR3, SACK1C, SALL1, SALL4, SASH3, SBNO2, SCAMP5, SCARB1, SCMH1, SCN5A, SCNN1G, SDK1, SEC61A1, SECTM1, SEMA3B, SEMA3F, SEMA5B, SEMA6B, SEPTIN9, SERPINA3, SETBP1, SFMBT2, SGIP1, SGK2, SGMS2, SH3BP4, SH3GL1, SH3KBP1, SHB, SHH, SHISA3, SHISA7, SHISA9, SIDT2, SIM1, SIM2, SIPA1L2, SLA, SLC11A1, SLC12A5, SLC13A3, SLC13A4, SLC17A9, SLC1A3, SLC22A2, SLC25A14, SLC25A21, SLC25A25, SLC25A27, SLC29A3, SLC2A8, SLC2A9, SLC35B4, SLC35H1, SLC37A3, SLC38A11, SLC43A3, SLC45A2, SLC5A6, SLC6A1, SLC6A16, SLC6A19, SLC6A6, SLC7A5, SLC8A3, SLC9A2, SLC9A3, SLC9D1, SLCO4A1, SLF2, SLIT3, SLITRK1, SMARCD3, SMG7, SMTN, SNAP25, SND1, SNTG2, SORBS1, SORCS2, SOX13, SOX3, SOX8, SP4, SP9, SPAG16, SPAG7, SPATA13, SPDEF, SPIRE2, SPON2, SPPL2B, SPRY2, SPTLC2, SRF, SRGAP3, SRPK2, SSBP2, SSBP3, SSC5D, SSH2, ST3GAL1, STAG2, STARD13, STEAP1B, STIM1, STIM2, STK10, STK17B, STK24, STK32C, STK39, STMN2, STMN3, STX1A, SULT1C4, SUN1, SUSD3, SYBU, SYN3, SYNE3, SYT17, TAB2, TACC2, TAF3, TAFA5, TAL1, TAS2R1, TBC1D14, TBC1D16, TBC1D2B, TBC1D4, TBCD, TBKBP1, TBL1X, TBX1, TBX15, TBX3, TCERG1, TCF4, TCHH, TCL1A, TDRD3, TDRD5, TEAD1, TEKT4, TERT, TEX29, TFEB, TG, TGFBR3L, TGFBRAP1, THADA, THRAP3, TIMM10B, TJP2, TKFC, TLL1, TLN2, TMC2, TMC3, TMEM106B, TMEM132C, TMEM44, TMEM47, TMEM8B, TMEM94, TNFAIP2, TNFAIP8, TNFRSF18, TNRC18, TNS3, TONSL, TOP1MT, TPPP3, TPTE2, TRAF7, TRERF1, TRIM13, TRIM2, TRIM29, TRIM33, TRIM65, TRIO, TRIOBP, TRIP10, TSC22D4-C7ORF61, TSHZ2, TSLP, TSNARE1, TSPAN14, TSPAN18, TSPAN6, TTC34, TTC6, TTC7A, TTC9B, TTYH2, TTYH3, TUBA3C, TYW1, UBAC2, UBASH3A, UBE2E1, UBE2F, UBE2O, UBR5, UGGT1, UGT1A10, UHRF1, UNC5A, UNC5CL, UNC93B1, UNCX, UNKL, UPF1, UPP1, UQCC1, USP14, USP54, UST, UTS2R, VANGL1, VAV2, VGLL4, VPS41, VSTM2A, VSX1, VWDE, WBP2, WDR27, WDR35, WDR4, WDR72, WDR86, WIPF1, WIPI2, WNT16, WNT6, WNT7B, WRNIP1, WWC1, XRCC2, XXYLT1, YWHAG, ZACN, ZBBX, ZBTB38, ZBTB45, ZBTB46, ZBTB7C, ZC3H12D, ZCCHC24, ZDHHC11, ZDHHC14, ZDHHC17, ZDHHC2, ZFAND2A, ZFHX4, ZFPM1, ZFTA, ZIC2, ZKSCAN5, ZNF174, ZNF212, ZNF217, ZNF34, ZNF395, ZNF415, ZNF469, ZNF503, ZNF512B, ZNF569, ZNF608, ZNF638, ZNF664-RFLNA, ZNF713, ZNF714, ZNF839, ZNF865, ZSCAN10, ZSWIM3, ZWINT, ZYG11A
